Source: Rummagene, which extracts columns of genes from supplementary tables. Genes are given as human symbols even where the study used another organism, and not in the table's order.

Genes (5): SULT1A1 SULT1A3 SULT1E1 SULT2A1 SULT2B1
Column: mmc3.xlsx-Sheet1-relevant_SULT_based_on_the_literature
Caption: Table S5

Genes (7): ASMTL GCH1 MEMO1 SCO2 SLCO1B1 TTC38 UGT2B15
Column: mmc3.xlsx-Sheet1-other_region_with_p_1x10-9
Caption: Table S5

Paper: PMC5835573
